Paper: PMC12836488
Gene lists read by software from the paper's tables and supplementary files (Rummagene). Names were converted to human gene symbols, whatever the organism studied; row order is not kept.

Column: ijbsv22p1126s2.xlsx-PC3_shYAP_NT_PC3_shSCR_NT-Unnamed_9
Genes (156): SOWAHC, PPM1F, PPAT, NT5C3A, GALE, PPT1, FTO, MTHFD2, NAE1, SET, NFKBIB, NUDCD3, RHOC, EFL1, FBP1, MSH2, DYNC1LI1, MRPS34, DSG2, NFIX, MRPS30, SARNP, RHOA, THOC5, STAMBP, SHMT2, SNX17, MAP1S, TP53I3, ARHGAP1, MRPS15, SMAP2, RPTOR, EPB41L3, KATNA1, XYLB, EEA1, SART3, MRPL16, THOC7, GSS, EIF2AK2, LIG3, TPP1, TXLNG, MYEF2, SLC29A1, SIPA1L1, HCLS1, RNASET2, EIF2B3, TTC27, TRMT10C, ITPA, TBC1D8, PTRH2, BSG, DCAF1, GYG1, MRPL18, CISD2, PPP6R1, PDCD2L, THNSL1, PGAM5, CSK, EIF2B4, MRPS5, TSLIG3A, RNPEP, CCN1, MRPS18B, CDK11B, DYNLRB1, DPP4, ZNF503, GNE, SLC16A3, COASY, DCK, AKT1S1, PITPNC1, FKBP5, TAOK1, PMM2, TMEM165, ACTR3, UCHL3, ARMH3, ACIN1, ALDH18A1, SLC25A13, CTNNA1, MRPL15, ASNS, ARHGDIA, DSP, SFXN3, PSME4, UBA3, KLC2, TYSND1, IRGQ, PPP1CB, HEBP2, MSH6, OAS3, PITHD1, PARN, NGEF, CAD, CASC3, CHP1, PIK3R2, ALDH1B1, SUCLG2, NF2, CPPED1, ANPEP, MAP2K2, CLDN3, RPLP1, GPI, M6PR, LARP1, NUP210, FXN, RTN4, HS1BP3, SERPINB8, PPIL1, PSPH, GNA11, IMPDH2, KCTD12, IRAK2, WDR82, C8orf33, TKT, TMBIM6, NIBAN1, GMDS, RPS27, PARP9, MACROD1, CMAS, PPP6C, ABCE1, MFF, TLN2, DDA1, SH3GL1, HSD17B10, THOC1, PTPN11, ARPC2

Column: ijbsv22p1126s2.xlsx-PC3_shYAP_NT_PC3_shSCR_NT-Unnamed_16
Genes (172): UACA, PSMC2, PLCB4, KALRN, PSMC3, ALDH1A3, CASP2, PLEKHA2, ADH5, CTDSPL2, OXCT1, RIOX1, DLG1, LSS, RPRD2, SUPT7L, ASAP1, GCC2, MBOAT2, FABP4, POGLUT3, SMAD3, NDUFA9, RPS6KA4, VBP1, RAB5B, FLNB, NEDD4L, PDIA4, NNMT, DNAJC17, MYH10, UTRN, OS9, MCAM, PLAT, S100A10, C12orf57, EPHX2, CMTR1, FHL1, LOXL2, ARHGEF18, VAMP3, ROCK1, FKBP3, TGM2, COL6A2, UBE2H, CDC42BPB, SERPINB7, MPRIP, ANKRD13A, MXRA7, RPRD1B, EHBP1L1, PTMA, DHX38, EFHD2, DLST, MRPL46, CEP170, FLNA, MYCBP, ATPAF2, AHNAK, EIF4G2, CCDC6, MYD88, PRKAA1, NIBAN2, PLCB1, HEATR3, KIF22, MYH9, CALD1, EXOC1, RRP15, UBR1, COTL1, PKM, NOP9, PARP1, TMSB10, UGP2, INF2, ATP5MF, MTA1, LPXN, EXOC6B, CAV1, MVD, CUL5, GOLM2, PLOD2, GAPDH, CTNNBL1, ATP2B1, HSPBP1, OTUD4, GLO1, LRRC57, LMAN2, MIS18A, ESYT2, PGM5, SUN1, TJP1, EIF2AK4, DLAT, CAP2, UBXN1, NEMF, TSN, PSMC5, KPNA3, FSTL1, TIA1, LAMP2, INTS5, YWHAH, HMGN1, NOB1, BYSL, PFDN5, RASA1, RAP2C, TERF2, MARK3, PLAU, PPFIA1, MYL9, PLCB3, ALCAM, EIF5, CHURC1, KDM1A, NUP50, AFAP1, YARS2, ITGB1, PPA2, UHRF1, LPCAT3, RAB12, CHAMP1, DDT, CMPK1, NUCB2, IER3IP1, ITGAV, TMTC3, LDHA, SHC1, LANCL1, SERPINB5, FN3KRP, HTATSF1, TMEM43, PGM2L1, C19orf53, PRKAG2, WDR89, WARS1, TMX3, THYN1, SUCLA2, FLNC, NRBF2, TRIM24, NFKBIE, YAP1

Column: ijbsv22p1126s2.xlsx-PC3_shSCR_FK5_PC3_shSCR_NT-Unnamed_9
Genes (35): RRN3, LONP2, CDS2, YWHAE, PLAT, HSP90AA1, HDGF, UCHL3, ACTB, RIPK1, RHOA, KGD4, ZFYVE1, NFKB1, RAB24, ARHGDIA, QDPR, SQSTM1, PSMB4, PDAP1, RBX1, CCN1, RPS27, LIG3, TTN, HEATR6, TMBIM6, MYEF2, THRAP3, NEK9, BABAM1, RCN1, NDUFAF1, SPINT2, PYM1

Column: ijbsv22p1126s2.xlsx-PC3_shSCR_FK5_PC3_shSCR_NT-Unnamed_16
Genes (31): DAP3, ZNF217, TSPYL5, NF2, ORC2, MRPL3, FLAD1, NAA25, CASP6, TELO2, ANTXR2, AKT2, INTS9, SLC38A2, MRPS35, MRPS7, ABCF2, PLCB1, UTP6, RAB13, MRPL39, CDIPT, RIPK2, TRIM26, DHFR, SYNE2, SMAD3, ADD1, RECQL4, SMARCD1, FHL2
